Paper: PMC7473388
Gene lists read by software from the paper's tables and supplementary files (Rummagene). Names were converted to human gene symbols, whatever the organism studied; row order is not kept.

Column: v1.xml-Table_1-Gene
Genes (34): AGT AKR1D1 APBB2 BRSK2 BTNL2 CD81 CNN2 COL11A1 CTNND2 GAD1 GLI2 GPR75 GULP1 HS3ST3A1 KCNAB2 KCNB2 KCNH1 MAD1L1 MAP3K7 MICA NEMP2 NIPAL3 PAX8 PGBD5 PPP2R1A PTGR1 PTPRN2 RBM20 SACK1B SPPL2B STING1 TRPC7 ZC3H18 ZNF132

Column: v1.xml-Table_2-Gene
Genes (8): AGT APBB2 BTNL2 CD81 GPR75 HS3ST3A1 PTGR1 SACK1B
